Paper: PMC12468004
Gene lists read by software from the paper's tables and supplementary files (Rummagene). Names were converted to human gene symbols, whatever the organism studied; row order is not kept.

Column: biomimetics-10-00592.nxml-Table_3-Function; biomimetics-10-00592.nxml-Table_8-Function
Genes (10): ATP5PF, F10, F11, F12, F2, F3, F5, F7, F8, F9
